Paper: PMC9891201 (part 2 of 3)
Source: Rummagene, which extracts columns of genes from supplementary tables. Genes are given as human symbols even where the study used another organism, and not in the table's order.

Column: 41586_2022_5668_MOESM15_ESM.xlsx-ED_Fig_5k-Unnamed_1
Genes (2486): CDK4, MCTS1, PPHLN1, MEN1, PTBP2, EIF3D, PDLIM5, PCNT, FOXRED2, NPAT, SAR1B, MDM2, NPDC1, RECQL5, GLA, ISL2, SET, DDX46, FYTTD1, TCERG1, ETFA, PDHB, C17orf75, ZMYM3, EFTUD2, CIB1, CISD2, NDUFS6, XPO4, ARF4, NCAPH2, FAM32A, FASTKD1, NOP16, BYSL, DLD, SUPT5H, MASTL, UBR1, DDX31, RRP1, MRPS35, TOP2A, LMBRD1, XRCC2, SMC3, CASP8AP2, MKNK1, HMG20A, PSME2, GOLGA7, GINS1, MED4, SLIT2, ACTR10, MED31, ATP6V1C1, SPAG7, KIAA0586, NDUFS1, FBXO5, TPI1, RAN, DNAJC24, TRAPPC1, IDH3G, TMEM60, TUFT1, SMC5, TP53BP1, SCFD1, ITCH, GK, ERP44, ZNF267, NDUFB4, CCDC138, KPNA5, VAMP1, SCML2, RPN1, LENG8, TGDS, CLIC1, MAPK14, BLCAP, CCT6A, UXT, CDK10, L3MBTL2, BLOC1S2, PMPCA, SEC23B, FYN, CBR1, SNRPA1, UTP20, TMSB4X, POR, IFRD1, SOD1, TRNT1, MCM8, SNX12, MKKS, IMMP1L, AASDHPPT, CAPNS1, HDAC2, USPL1, DBI, RPL38, EZH1, TROAP, SUB1, UBB, CTSC, HGS, METTL3, BLVRB, TIMM17B, XPNPEP1, SPCS3, HCCS, CLN8, PTER, TTC12, TRAPPC6B, APOO, MRPL33, HNRNPA1L2, BEX4, C1QBP, VPS26A, DBR1, NSUN5, RPL30, PGAM1, C11orf58, TM7SF2, LLPH, S100A13, TIMM8A, ZNF277, MRPL40, GYS1, ECHS1, GLCE, DYNLT1, CLGN, TRUB1, HDIP1, CD63, INCENP, CHMP5, SNAPC5, TK1, RRS1, ATP6V1A, NONO, DENR, FBXO3, HACL2, SNAP23, ANAPC7, COQ5, DNAJC25-GNG10, STX4, PTAR1, ZNF138, TMEM168, CCDC125, RAD51C, AAMP, NSF, FZD6, PTCD3, NEFL, ACLY, MPDU1, NUDT5, DYNLT3, DNAJA2, XPO5, LIG1, NDUFAF2, TMEM208, ST7L, PSMD7, ACTG1, PDHA1, SEC61B, HNRNPUL2, RNFT2, DHX36, TMED9, YDJC, PDLIM7, MTX2, SUPT16H, SMC2, BPGM, INO80C, TAF9B, HMGB2, MT2A, FAHD1, TPP1, SLC7A6, ARMCX6, TUBE1, CCDC59, ZDHHC6, HERC3, COXFA4, NCAPD2, MTBP, TMBIM6, FAIM, CHMP2A, IRF3, MFSD8, COX6C, METAP2, NDUFA6, UCP2, RRM1, GLOD4, PCBD1, CHAF1B, IER3IP1, HAT1, TRO, STEAP3, SDF4, MTIF2, RPL31, HSD17B4, RPS6, CCNI, RFT1, TTC9C, MRPL14, NDUFA10, PPP1R15B, CLP1, COASY, SEC16A, TAF1B, METAP1, FTSJ1, COG1, MRRF, ESD, INTS7, MAGI3, CCDC124, BCAT2, INO80E, DNAJA1, SFXN4, CCT5, HMGN4, FARSA, CHCHD4, ZNF384, ISCA1, GART, ATG4C, CDC6, PRPF3, ADRM1, NDUFV1, NMD3, UBE2C, PSMD8, TTK, TSPYL1, ODF2, ATF1, CYB5B, UBA6, FGFR1OP2, RNF4, TST, RPL35A, SNX2, SPNS1, DDX10, GTF3C2, HMGN3, UTP6, SSR1, ARRDC3, CHD2, GRWD1, ACOT2, KIN, RNF40, FUNDC1, AP1G1, PLS3, SUCLG1, GNG5, HSF2, RAD51AP1, PSPH, DHX15, BSG, TBP, MDH2, SMAD5, EIF4B, RANGAP1, WDR12, HEXIM1, RSPRY1, HSPA4, CWF19L2, LYAR, SBNO1, COX7B, UBC, ACOT9, UBL5, GAR1, VPS28, SERPINF1, GNL3L, TBL3, PITPNB, VDAC1, PPM1K, HBP1, CHCHD3, NUDT11, SDHA, IPO11, SDC2, VPS36, NOLC1, SCML1, MRPL39, CEP170, IREB2, MNAT1, MOSPD1, CNOT2, DKC1, C14orf119, CCAR1, CNBP, UTP23, EIF4E, RBMX2, SAR1A, TCEAL8, RINT1, SLC2A11, PHKG2, SAT2, GNL3, BUD31, PIP5K1A, PPA2, TAX1BP3, KIF20B, STARD3NL, UBE3B, PPP1CC, ILF2, GOSR1, BCCIP, G2E3, SLC6A15, COMMD4, TPX2, SYP, MRPL3, UBN2, PSMA3, THAP5, EDF1, IKZF5, OCIAD1, NDUFS4, FRMD5, PFDN5, PUF60, PMM2, SLC11A2, UBL3, AQR, PMAIP1, MELK, THADA, DHPS, NUDT2, RPL27, NDUFB9, WDR41, ALDH7A1, ELOF1, IER2, ATF2, HIF1A, HUWE1, SMARCA5, WDR77, NPM3, RRP9, REXO2, ESCO1, PEPD, ATP6V1G1, DIS3, MED28, SLC25A11, HEY1, NUP43, NUP107, TMEM192, ZBTB6, CCT2, PBK, MRPS33, USP45, DAD1, C19orf53, EEF1D, CETN3, TMEM33, AMD1, COX19, TEX10, DLAT, POP7, CHCHD1, UBR2, ATP6V1F, FAU, AHSA1, RPA3, PHF5A, DYNC1I2, GOLPH3L, BAZ1A, VDAC2, RBM34, TUBG1, ZBTB10, COX7A2, RNPC3, ASAH1, RAB8A, TNPO2, GPKOW, APRT, MAPK8IP2, HYOU1, SLC25A6, BACH1, PDHX, EIF3G, RNASEK, MRPS9, UBE2A, SBDS, BCDIN3D, CYB5R1, COX7A2L, RPL10, LMNB1, PPIG, SLC39A9, MRPL52, TALDO1, KIF4A, PSMD12, SAE1, PDIA6, MAGED2, GTF2H5, VIM, ASB8, TIMM8B, WDR82, ARCN1, TMEM106C, TAF11, BBX, C19orf44, NT5C2, STC2, ANLN, PRPF8, HNRNPM, ILK, DCP2, RNFT1, SNRPF, PLAT, ZRANB2, MCAM, GINS2, M6PR, MCM7, PUS7L, ERGIC2, ZBTB17, ZFAND1, NSFL1C, IDH3A, SNW1, LMAN2, ECSIT, USP1, RTN3, PTPN1, LDHB, VPS25, ATPAF2, NECAP2, HMGCL, MAGEF1, SIX1, HNRNPH3, P4HA1, TGS1, SLC35E3, IMPA1, FLNB, TOB1, PDRG1, SKAP2, LETMD1, GRN, RETSAT, ISCA2, YIPF3, MRPS7, MTIF3, NUDT21, IFT57, DHX57, FKBP10, PAPOLA, XTBD1, CBS, NARF, LSM14A, POP4, PTGES3, TRIM28, CYB5A, FIS1, PSMA4, PSMC6, GMFB, TRMT1, DIABLO, ZNF431, PSMD10, PDCD5, SNRPB, EXOSC1, PIGW, SRP72, TPP2, CPSF3, PQBP1, PAICS, EEF2, TMEM97, CREB5, RPAP1, SLC35F1, ZKSCAN1, PYGL, BLOC1S1, LSM5, BEX2, DCP1A, IGBP1, FBXO17, BUD13, DOLPP1, UQCRB, RFWD3, SLC25A12, USP8, MED29, OTUD6B, KIDINS220, CD2BP2, DDX24, CAMLG, WDHD1, ROBO1, CDK7, TAGLN2, EPB41L2, CABIN1, SUPV3L1, PIAS1, PSMA2, QTRT1, NCBP1, HSP90AB1, CSTPP1, POLB, UQCRC2, RPL37A, APPBP2, DDX50, TUBGCP6, MYL12B, TRMT5, SLC33A2, XYLB, MIER3, ARNT, CDCA7, MAP1S, DLG3, SNRPC, C5orf15, MBTPS1, CETN2, GNB5, PAF1, CKMT1B, RAB9A, PSMC2, ZW10, ALG13, NANS, HSD17B12, RPL36AL, HIGD2A, DCTN6, TSR2, ZC3H10, OSBPL8, RNASEH2A, PSMD11, MMACHC, COMMD6, MRPS28, NDUFB1, NDUFA5, SAAL1, DIDO1, NACA, LRRC14, MRPL1, HPS4, ADISSP, HDDC2, TSG101, SLC10A7, PRPSAP2, RPAIN, AURKA, G6PC3, RPL36, IPO8, DMTF1, NDUFB11, SOX4, COPS7A, MFAP1, NCAPD3, PSMB10, FAM151B, SEPHS2, BCLAF1, AP2S1, RAB3IP, DDX47, RPL4, TOR1AIP1, PPA1, SVIP, RRM2, ZNF644, DCTN3, PICALM, RPL3, HERPUD1, CALM1, TLE4, ARLN, JARID2, SEC31A, CDC42EP2, MORC3, RPL18, YIPF5, PSMA7, PSMB4, MTMR2, SDCBP, ZNF326, ADAT2, DUSP1, TCP1, MAP7D3, ZMAT5, NAP1L1, PPM1F, PSMD9, POP5, RAD18, ALDOA, NUP85, OS9, AIG1, SNX6, VPS35, ZNHIT3, KATNB1, GMPR2, ARG2, RPS5, RANGRF, ETFB, VPS33A, RANBP3, CPSF6, NUP160, ARV1, SPA17, AP4B1, KRR1, DAZAP2, SCOC, ACSL4, RPL26L1, ZNF77, MEA1, LITAF, PTP4A1, RNF26, RPS21, CSTF2, CTNNBL1, FUS, IFNAR1, RAF1, EXOC7, NUDT1, PPP2R1A, UBA1, PSMD13, WDR36, EHHADH, LGR4, LACTB2, TFRC, MCM3, NUP93, PRPF4, CTTN, NUP205, CCNK, TM9SF4, MDK, GSTA4, POLR3K, FKBP1A, CCDC28A, MRPS11, FTL, GSTP1, HYCC1, STAG2, MYH9, TAF6, ANAPC5, RNF138, NUP62CL, WDR44, PC, ACP1, CTDSPL2, CCNB1IP1, ZWINT, TBC1D24, CKAP2, AP1S1, ZFP30, RPL11, MRPL13, BLM, COPS5, UBE2D3, PCYT1A, MORN2, POLG2, SF3A2, CKS2, NRAS, ALDH3A2, PSMD2, SON, TFG, VDAC3, DUS3L, DHRS4, EIF1AX, GPN3, GOLGB1, ANGEL2, MORF4L2, MCM4, DYNLL1, OSTF1, BAIAP2, SARM1, MORF4L1, PLEKHA7, NGDN, HMGXB4, ID3, RPL13A, EIF3M, METTL1, XAB2, AP2M1, BBS4, MRPL49, ZDHHC4, PHAF1, PACSIN2, TUBA1B, UBE2N, ZFR, ZNF649, RPL21, P2RY1, CRYZL1, ANGEL1, SRP19, TRIP4, TRPC4AP, PDZD11, PAPSS1, MKLN1, RPS9, MAZ, SAP30, HES1, CUL5, RPP40, SRPK1, PSAT1, LAPTM4A, SHMT2, UPF2, PABIR2, DHX34, DHX40, RPL14, EIF6, CENPE, XRCC6, NOL10, CAPZA2, TOX4, INTS6, CBX3, COPS4, SNRNP70, RNF167, CD59, KIF14, SUPT6H, PPP2R5E, BCL2L13, SPC25, S100A11, BRMS1, ZNF480, RPL7A, CBR4, CHAC1, GNPNAT1, CCDC34, PNRC2, HMMR, GNAL, GAPDH, AGK, RSL1D1, SHOC2, KLF9, NOL7, CD99, RAB7A, STK4, MAGED1, SFT2D1, HPS1, TIMM13, SLC7A6OS, PNO1, RBM19, SERINC3, PPP1R7, PPIL4, ARPC2, MYCBP2, EIF4G2, ZNF749, MLF2, CALD1, SRRM1, NIPA2, DPP3, RABEPK, ACOT8, CCNC, CRLF3, BAK1, CGGBP1, ZNF414, SP2, CCDC127, SDHD, SOAT1, CPSF2, DCUN1D5, MGAT2, IBTK, USP16, MTRFR, YWHAB, MED6, BBS2, DDX49, TM9SF2, YWHAE, SCO1, SLMAP, SLC31A1, GDI2, RPLP2, TIMM22, TMEM161A, HSD17B10, WRN, MRPL54, CDCA7L, NUTF2, ANKRD46, EIF3F, NUB1, IFFO1, GTF2B, RSBN1L, POLA2, ZNF714, COIL, PIGP, LSM3, AFG2A, MKS1, COG4, MAPRE2, RAB1B, PVR, MRPL11, POLR2L, MTX3, WRAP53, FASTKD4, TMEM209, SKIC8, PCNP, BLVRA, DCLRE1A, IDH3B, CHMP2B, CCDC66, PSMG1, ARL4D, CNN2, NOL11, THUMPD3, ECHDC1, ALG8, MAT2A, MAPK6, COPZ1, DTNA, HM13, LSM7, TMEM14B, CCDC90B, NDUFA3, RPS4X, SLTM, SAT1, INTS12, RBBP7, LDLR, PAK4, UBE2B, ZC3H13, CSDE1, DNM1L, OAT, SLC39A8, ATF4, ZNF8, RBM27, PRDX3, SLC35A5, INTS3, SPTAN1, CDC42SE1, DZIP3, NPM1, UBL4A, COX6B1, SLC30A9, TAF8, EED, GSS, HNRNPD, MYO6, TMEM126A, SRRT, JAGN1, ALG12, CDK5, PHPT1, CDK5RAP1, PIGA, TMTC3, ANP32E, DTL, CSTB, TPT1, CWC15, RPS27L, PSMC1, NME7, HNRNPU, POLR2K, TRIAP1, LSM4, TERF1, SMC1A, RBM12B, EEF1B2, DDX21, CDC40, SGSM3, CNOT4, USP15, NAPA, CIRBP, NISCH, C18orf21, TTC8, HMBS, ARL1, UBR7, CDK5RAP3, PRR11, SDR39U1, RIOK3, SYAP1, TIMM17A, EEF1A1, CAND2, ANAPC2, ZNF664, PFKM, PSMC3, ADAM9, ANKRD49, VPS72, VTA1, TMEM87A, CTNND1, CTBP2, POLR1E, ERGIC3, RPUSD2, GALNT7, LYRM2, ZBTB33, VPS45, RADIL, PCDH9, PREB, GTF2F1, SORD, OGFOD1, SLC3A2, GSTZ1, MRPL10, RPL10A, USP11, MRPL15, FOXC1, LTA4H, WTAP, PRDX5, PDCD4, GFOD2, PPP3R1, CA2, MTAP, THAP7, NUDCD2, TMEM177, LAS1L, RECQL, CA8, LYPLA2, C21orf91, PSME1, HDLBP, CEBPZ, CHEK1, UQCRH, FIBP, ARHGEF9, NAT14, SDC4, MSL1, GSTO1, HNRNPF, RAD17, RPA1, STIP1, SLC27A5, AAAS, DCPS, UBXN1, UNG, CBX6, ZBED5, DAGLB, DEF8, SNX5, TSLIG2, PGRMC1, NPTN, FTO, CCS, CSNK1D, RBX1, EXOC6, IRS4, EXOSC5, ZNF23, BUB1B, ARL3, VCL, INTS2, SSB, SPAG5, GPBP1L1, KIF18A, PREPL, TRIM59, MBIP, PRMT5, CUX1, SLC25A17, ATF5, OAZ1, HMOX2, RPL39, EMG1, POLR2C, NAT9, CORO1C, BCL2L12, CCDC86, CITED2, ARMCX3, OSTC, FEN1, BFAR, SUGT1, TRAPPC6A, RNF8, FSAF1, PRR13, ALKBH1, UTP14A, GABARAP, GPI, ZNF24, FKBP5, CALM3, CDKN3, MCL1, DLGAP5, TOP1, DPM2, RABL3, VPS41, S100A10, PPIB, EXOSC2, DHFR, CCNE2, RLIM, ANXA2, TULP3, CCNDBP1, PRMT1, RPS28, GOPC, UNC45A, XPNPEP3, EIF2S3, CDC42, PRNP, RPL26, NDUFB3, ID2, UBE2G2, LTV1, SEC23A, PARP2, AHCY, NDUFA1, TRAPPC2L, NDUFV3, MRPS24, GTPBP8, DDX19B, BCAS3, HCFC1, RBM3, CDKN1A, CLN3, GGH, IPO7, APEX1, HSPB1, ERP29, ZGPAT, POLD3, PFKP, ELMOD3, AMZ2, TMEM98, SHPRH, DNAJC17, MED21, ARMC1, RPL28, HMGB1, RNF34, PHF6, SDF2, GTF2H1, EXOC3, DERL2, SRP54, GTF2A2, PWP1, DCTN2, CCNB1, NUDT15, RPS7, PICK1, MOCS2, ZNF451, HTATSF1, TCTN3, RBM41, DYNC2LI1, RPL36A, PPP1R15A, SPCS1, POLR2E, PRKAA1, CMAS, ZNF621, LUZP1, IMP3, CENPF, KIAA1586, MCM10, NUDCD3, SLC25A19, SSNA1, ING5, PUM1, TUBGCP4, DDX27, RAB3D, TSLIG3B, TIMM9, TMEM14C, LIPA, HSPA5, MANEA, CLEC16A, SLC25A3, TUFM, SMN2, OSGEP, HSPBP1, RNF141, AKIRIN2, TM2D1, NR2F2, FKRP, NFAT5, UCHL1, PTBP1, ADI1, LENG1, ERH, CARHSP1, NOL12, PCID2, ATAD5, PTGR2, MTPN, SNX17, PSMB3, NUBPL, ABHD2, PLRG1, XPC, PMS2, COPS2, PEX11A, ENSA, PKN2, ZNF503, PGRMC2, HMGB3, CALU, PRCP, CNOT1, NTHL1, SLC7A11, RPSA, B2M, NPC2, UTP3, CEBPB, FBL, ANXA7, ARIH1, EXOSC8, RNGTT, TXN2, ZNF33B, PLK4, BCAP31, BDH2, CSTF3, AEN, ZNF343, MORN4, PPID, AP2B1, GEMIN4, SETD6, ACO2, RAB8B, ANKRD42, FIGNL1, ZC3H18, RPS6KB1, ACO1, KLHDC3, PPP2CA, CLTC, TBX3, SF3B2, RWDD1, DDIT4, PRPS1, EAPP, PIN4, VBP1, RPS6KA2, SRI, CD164, IAH1, ASMTL, GMNN, HADH, COX17, C3orf38, URM1, TFAM, GSTK1, TSEN2, SMC4, RPUSD4, DBF4, ARFGAP2, TOMM20, USP10, CYBA, MRPL32, AURKB, TIPIN, ASF1A, MRPS10, MRPL23, NOP2, PCBP2, CSE1L, NRBP1, SLC25A5, TFCP2, NSDHL, TMX1, LMAN1, EXTL2, KPNB1, PCNA, GPAM, ENY2, PIGM, HNRNPUL1, TIMM44, MED16, NUP37, TFAP2A, SF3B5, NIPSNAP3A, CCND2, YIPF6, ARMC7, HMGN1, UQCC6, DEPDC1B, APH1A, GCDH, RUVBL2, SUV39H2, SNAPIN, WSB1, PSMA1, DHX38, FCF1, SAMHD1, DDX23, DYNLT2B, TBCE, EME1, GANAB, SSR4, CLTA, TMEM11, STRAP, MRPL21, DDX5, COPS3, RBM4, BIRC5, FBXO22, DDX3X, DHX8, TXNL4B, YARS2, CFL2, POLR2B, EIF1, DDB1, CREB1, MRPL18, CNDP2, KIAA1191, NAP1L4, GOLM1, MRPL2, DPM1, GTF3C5, RBM10, ABCF3, NR2C1, SLC29A1, KATNA1, RWDD3, BTG2, KGD4, PNN, DERA, CRBN, TRAPPC4, MRPL4, TM2D3, TXNL1, ZNF397, POMP, PPAT, ZNF428, NOB1, SGTA, NAT10, JMJD6, CABYR, SURF6, ACAA2, EHMT1, SUMF2, DNAJB6, TBC1D15, SMN1, CDC26, AKAP13, TOMM34, LASP1, NXF1, PDAP1, UBR5, NUCB2, PUS1, ITPA, CEP290, MTHFD1, RNF6, MYO19, APOOL, TMEM50B, POLR2J2, CCDC22, ZCCHC10, PSAP, RNF185, GPRASP2, ABCD4, METTL5, PPIA, SF3B4, PIH1D1, BRCA1, ACBD7, ATG4B, DYNC1LI2, PPP2R1B, SLC35A1, TYMS, NOL8, GABPA, RRN3, PYCR1, FTSJ3, NDUFS7, HNRNPH1, ING4, APP, RNF146, COQ3, MRPL17, NSMCE2, PRRC1, CASP2, NDUFS8, PCK2, HINT3, RUVBL1, PSMC5, B9D1, CD99L2, CCNB2, POLR2G, PITRM1, RAVER1, SNX1, CKMT1A, RPL23, PRDX2, AKR1B1, NOAZFP, ADH5, OGFR, CCDC43, TMEM14A, ZCCHC9, AZIN1, PTPRG, AFMID, RFC3, TMEM69, ASNS, NARS2, DACH1, CSNK2A1, UBAP2, DNAJB12, PHAX, MRPL9, FIRRM, ACTR2, DUT, WBP2, FAM135A, VAC14, NHLRC2, UCHL3, RSU1, DPF2, MRPL42, KRIT1, EIF1B, PSPC1, GEMIN7, IQGAP1, TMEM126B, CHCHD2, CANX, CCT8, RAB18, CS, COCH, ZNF449, GAS1, ATG3, PMPCB, SUV39H1, LSM1, NDUFA7, UBE2S, SAC3D1, TSPAN6, TIMP1, MRPL27, CDC123, TTC5, NDUFB7, RPL7, RPL37, GADD45B, GPATCH8, HSDL2, DNMT1, PI4KB, SERF2, VEZT, PRMT2, ZSWIM7, TSC1, TSR1, CHMP1A, PSMB6, NRXN3, POLR3A, TOM1, PRKCSH, IPO5, TMPO, TEX264, COMMD8, ZNF771, RAD9A, CENPM, HNRNPL, ZCRB1, TRA2A, LIN7C, ACYP1, CLNS1A, LAP3, ST13, ZFP36L1, MYL6, ZNF143, SQLE, OTUD7B, ZNF695, ANP32B, PSMC3IP, ZNF280C, RFC5, KITLG, VRK2, FANCL, TMEM43, MAD2L1BP, ZC3H14, MSN, HSPA8, CBLL1, ZC3HC1, TMSB10, KANK2, PRPF31, POLR2H, TDG, PDCL, PARN, PUS3, MRPL36, HOXA11, SLC39A3, NSMCE1, PSENEN, ABI2, TSPYL4, GPN1, CEP57, EIF3K, PHIP, MPHOSPH9, SMTN, UBA52, GSPT1, EEF1E1, SMNDC1, COX4I1, VAMP7, PIGL, HOXB6, ZNF761, HOXB9, NUMB, DDX11, MRPL50, DMKN, CCDC91, PNPT1, RPGRIP1L, MMS19, PNKD, ZNF121, C9orf78, MYH10, RBM39, CFDP1, GRIPAP1, SUPT7L, POLD2, IGFBP5, RUNDC1, ABCC5, C12orf57, ABCE1, NME1-NME2, TP53, TAX1BP1, UBQLN2, MIF4GD, SAFB, GABARAPL2, ATIC, NOC2L, CFL1, SMCR8, MED11, CDCA5, EIF5A, ZDHHC17, RAB11A, MRPL43, DDX56, NHP2, GLO1, POLR1C, PRDX1, TMED10, NUP88, RBM28, NPEPPS, ROMO1, ENOX2, ZNF7, KRI1, SIRT6, NOC3L, FKBP3, CLDN12, U2AF2, NLGN2, NKRF, KPNA2, EIF3H, STK17A, POLR2A, C4orf46, VCP, CTH, DDX6, ABCB8, PRPF39, HBS1L, RTN4, C1orf52, DDRGK1, RPL34, ARL16, NUSAP1, ARMCX5, STIL, SLC5A6, YTHDF3, SND1, TUBA1C, CCNT1, MCM5, CHRNA5, CEP152, EWSR1, TMEM41B, SLC30A7, NFYA, EEF1G, SNRNP48, ATXN3, POLE3, CCDC77, CISD1, CHEK2, OLA1, BCS1L, ALKBH2, OIP5, ID4, CAPZA1, CYB5D2, PGK1, WDR74, BNIP3L, DBNL, CUTC, HEATR5A, FABP5, C1D, LSM12, DRG2, MID1IP1, AGPAT4, CSTF1, RPRD1A, TARS2, UBE4A, SNRPD2, NCAPG2, CEP97, PDCD11, USP5, AP3B1, NDUFA8, SSBP1, CSRP2, AMBRA1, ACTR6, MEPCE, LRRC41, RALA, RAB1A, LYPLAL1, PEBP1, ACTR8, STT3A, MRPL28, NOSIP, QRSL1, MRPL45, ATP6V1H, ATF7IP2, CTR9, GTF2H2C, HNRNPK, NIP7, ETAA1, CPVL, C8orf76, ZNF830, DPH5, RPL7L1, SPIN4, DNAJC7, CYCS, PPIL2, ZCCHC12, RAB14, TMEM38B, CHID1, CUL2, ALG5, PSMB7, RPS27A, ZC3H4, OGDH, SMARCC2, GBF1, ATXN10, RAB11B, BAG4, KAT5, AKR1A1, SAFB2, TMEM18, IDI1, FDFT1, TXNRD1, MTCH2, ALDH18A1, SPCS2, GGA1, IFT20, PPP5C, TPMT, ELMO2, PCF11, UBE2V2, LARP4, NOPCHAP1, PHB2, CALCOCO2, BCAS2, MRPL20, SNX24, FBXL3, ZSCAN21, ZSWIM6, STX8, NSL1, ZNF410, BMS1, TSC22D1, TOM1L2, TBCA, CDC25B, ZNF770, GTF2E1, DDX52, CST3, GTF2H3, EIF2S1, ASS1, HEATR1, RNMT, RBBP8, ORMDL2, PPP1CA, STARD4, IFT74, LRPAP1, SNRPB2, EPHA7, DNAJC10, ACIN1, IGF2BP1, SIAE, LRRC40, HCFC1R1, EXOC4, ABHD10, PLD3, NCAM1, MRPL34, KDELR1, BRMS1L, SAP18, MTHFD1L, ARPC3, WDR7, RPP30, GNPAT, RABGEF1, DDX41, SLC35B4, ZNF317, SCAMP2, GTPBP4, ZNF281, NEIL3, ZNF195, MARCKS, VRK1, TAF15, B3GAT3, WDR73, ENO1, ACADSB, RPN2, CUEDC2, ZC3H15, LSM6, WDR48, RPL13, SERINC1, HSPA14, PNRC1, UBE3C, SIN3A, CTNNB1, POLR1A, THOC2, SUCLA2, PIBF1, ADAMTS1, GPX8, NEDD1, IL17RB, ORMDL3, ATP6V0A1, RAD54L, SLC16A1, FAF2, CCDC25, RBM42, ANXA5, ERCC1, TRIM16, ACBD6, AURKAIP1, TRAFD1, SIGIRR, ARGLU1, ESPL1, CLIC4, AP3M1, UBXN7, RBM23, TCEAL1, CAT, DCTPP1, RSRC2, APTX, MAPRE1, THOC1, CUL1, TGOLN2, PEX3, PHB1, FANCD2, SCYL2, SEC23IP, IDE, XRN2, NDUFA12, PISD, COMMD9, GRHPR, REEP5, UBE2Z, GTPBP10, UQCRQ, THYN1, ERLIN1, XRCC1, ATP6V1D, ACTB, PRDX4, MGA, ACAT2, ACACA, PTPN13, ACTR1A, RPS24, RPS20, KBTBD6, GALE, G3BP2, MAGT1, METTL2B, ARAF, SH3BGRL, TYW2, PPIL1, TPD52L2, PSMB1, PSMC4, SEC61A1, OAZ2, ZNF3, POLR2F, CDKN1B, EIF1AD, IPO9, BNIP1, SCD, UBE2L3, TUBB6, HELQ, ANAPC11, RCBTB1, KNTC1, FUNDC2, NCBP2, SLC27A4, STXBP4, SLC39A4, AK1, CPNE3, ZNHIT6, NDUFV2, POGZ, WBP11, POLR2J, UIMC1, RAD51, CBY1, DRAP1, TNPO3, DCXR, FAR1, TFPT, SFXN1, TYK2, CWF19L1, YME1L1, PRPF6, RBM25, CREBZF, OGT, SEL1L, LRRC28, TOP3B, RPL18A, AIP, CSTF2T, POLA1, DBP, DUSP14, HSPH1, ARL15, NOL6, MAP2K1, KLHDC4, ACAT1, ARHGDIA, BECN1, CDK5RAP2, PRIM1, SYPL1, MT1X, TBPL1, DUSP3, HEATR6, MVD, EID1, DDX1, STEEP1, ZNF765, SYMPK, MAX, HPRT1, TMEM9, LDHA, RRP15, BIN3, MPI, HSP90B1, DYNLRB1, SPOP, NUCB1, CPNE8, SLC38A1, ALKBH5, POLR2I, ARF5, MTHFSD, TMX2, MMAB, MTFR1, TRAF2, LIN52, TMEM101, CDK2, TRUB2, SOD2, MRPS18A, CASP3, COMT, RPAP3, CYP2R1, CENPN, ELAC2, CLCN3, RABAC1, POLR1D, SPTY2D1, NASP, HSBP1, QNG1, LAMP2, DRC8, DHRS7, ECD, PFDN4, TBL2, VPS29, DDX17, ATP6V1E1, MKRN2, KPNA3, DRG1, NUMA1, ECH1, C6orf89, MRPS12, EIF2S2, POLH, TSFM, VHL, GPS1, ITGAE, TUBA1A, CCDC88A, MYL12A, C15orf40, ZBTB43, JUN, EXOSC9, METTL2A, RNASEH1, HEXA, CHLSN, PFAS, STOM, ZBTB11, ERAL1, UPF3B, PMP22, MYBBP1A, GINS4, USP53, KIFAP3, PRPF18, CD2AP, ALAS1, MPHOSPH6, YAP1, TWF2, NDUFB10, CXXC1, NBN, BAG3, MAPK1IP1L, NT5DC1, CIAPIN1, ADSL, MCRS1, MLX, ADK, MRPS18C, CCNG1, SNUPN, GEMIN6, SLC39A11, BUB3, CASP7, BCOR, UTP18, N4BP2L2, PRC1, PIGT, OTUB1, RBBP6, TAF2, IFNGR1, SALL2, ABHD14B, LARP7, TTC21B, TKT, RNH1, SAXO6, CALR, PRKD3, MMGT1, EDC3, AKAP8L, RFX5, IFT56, PHKB, SS18, CUL4B, TUT1, MAGOHB, BZW2, OXCT1, SAP30BP, WDR11, UBE2T, SNRPA, SFXN2, BBS10, STAU2, BANF1, SIRAL1, ABT1, ZNF92, RAD23A, CDKN2C, BRCC3, TXN, NUP188, UQCC4, GHITM, NDUFB6, CHORDC1, ANKH, RPL27A, DCTN5, SLC37A4, PDCD7, WNK1, ZNF766, COX11, FOXRED1, GLE1, RNASEH2C, COPS8, MED27, SNRPE, TIMM10, IFI27L1, HUS1, GGCT, PSMG3, TM2D2, MANBAL, GCC2, YWHAZ, RDH11, RPS2, RNF25, BBS7, DNPEP, SLC1A5, GOT2, RPS12, DLX2, MRPL51, SLC7A8, MPV17, CLPB, RAD23B, GPBP1, HDHD2, EIF4G1, RIOK1, RNF20, GTF2H2, CKAP5, RAE1, GOT1, IGHMBP2, SUPT4H1, RPL23A, BTG1, MRPS23, ANKZF1, OSBPL9, UBL7, RBMX, FAM13A, BAG2, CRKL, ACP2, AMOT, PCMT1, MBNL1, TOMM22, DDIT3, TOMM7, COPE, POLR3G, POLR3F, TIMM23, IER5, EPS15L1, ITGB1BP1, CUTA, SYNCRIP, USO1, NMT1, DHX35, PTS, RFC2, DHRS7B, PGM2, CRISPLD1, NDRG2, SCAMP1, NUBP1, GOLT1B, NUBP2, U2AF1, PNMA2, THOC5, PAK1IP1, ALDH1B1, TOM1L1, TCEAL4, BET1, C12orf43, MAD2L1, EIF2B2, OSBPL2, NCOA4, COPS6, PRMT3, DNAAF10, SMARCA1, TTC38, SLC38A2, RANBP2, BUB1, AIFM1, BCKDK, COG5, SEC61G, ELMOD2, IMMT, XRCC3, CDC5L, PSMD4, OXA1L, JAM3, TUBGCP2, RLIG1, MRPL48, NUFIP2, ZNF146, COPB1, RPL35, DSTN, GOSR2, RPL19, ANKFY1, VAT1, FAM133B, TLE3, APIP, CEPT1, SNRPD1, HELZ, TATDN1, PSMF1, ATRX, MAEA, ZFX, DYNC2H1, RIMOC1, HNRNPR, AMMECR1, APEX2, MAK16, NET1, ELOVL5, RBM18, PSME3, SF3B3, DTYMK, STOML2, CBX5, PPM1B, GGA3, PIN1, EIF2B4, RNF181, SNAPC1, SIRAL2, NDUFB2, AKAP8, UFM1, HNRNPC, WDR76, PDCL3, SCPEP1, EIF3E, DNAJA3, PGM3, FANCI, TMEM138, RARS2, HNRNPAB, HELLS, SART3, THAP6, GTF3C1
